Paper: PMC5000726
Source: Rummagene, which extracts columns of genes from supplementary tables. Genes are given as human symbols even where the study used another organism, and not in the table's order.

Column: ijms-17-01329.nxml--HDAC
Caption: bone homeostasis, such as the early osteoblast differentiation regulator Runt-related transcription factor 2 (RUNX2) (**Table 2**)  Role of histone deacetylases (HDACs) in bone biologyHDAC1HDAC2HDAC3HDAC4HDAC5HDAC7HDAC8HDAC9Sirt1Sirt6
Genes (8): HDAC9, HDAC2, HDAC3, HDAC1, HDAC5, HDAC8, HDAC7, HDAC4
